Paper: PMC4172521
Gene lists read by software from the paper's tables and supplementary files (Rummagene). Names were converted to human gene symbols, whatever the organism studied; row order is not kept.

Column: acel0013-0946-sd8.xls-SEN-specific-Unnamed_1
Caption: a response to DNA damage or quiescence (for selection criteria see Experimental procedures) (Table **S4**)  Table S4. List of senescence-specific regulated genes
Genes (154): TRIML2 INHBA PDGFD LCE2A OPHN1 FAM162B GCNT2 ETHE1 PRSS12 ADGRF5 HOXA7 C5orf46 FAIM2 CD9 SPATA6 ANXA8L1 DYSF COL14A1 CD302 CD55 CCDC68 LPCAT2 CHST11 ADGRL2 SOCS3 RBM24 MICA ZFP36L2 BCL3 C1R PCDH18 IRAK3 HNMT C4orf36 ZPLD1 KLHL23 PKDCC ELOVL2 NIPAL2 GALNT10 RNF152 GDAP1 GUCY1B1 BTN3A2 OGFRL1 PLPP4 OXTR CAP2 GJA5 RUNX1T1 HGF CLSTN2 SLC9A9 SIX1 SERPINA9 LCE2B LXN BCL2L11 CMKLR2 DAW1 LHFPL2 NIBAN1 SYTL2 OLFML3 KRT18 LPAR6 LONRF1 NMI MRGPRX4 LSAMP ATP6V0A4 EFHD1 FGF7 GPX3 SELENBP1 CAVIN4 LAMC2 CENPV DRP2 ADAM19 PDE11A SHISA3 TNFRSF19 SMAD1 LIFR SHROOM3 FRZB RGS4 ALDH1A3 SLC43A2 CDH10 FBLN1 FOXE1 TIFA RFPL4A PIP4K2C GNG2 ADGRG1 CTSD GAREM1 BTN3A1 CLDN11 TMT1A TENM1 RTKN2 USP44 CYP2U1 CYRIA CLCN5 HACD4 LRRFIP1 TNFAIP6 FUCA1 UACA RELN NBEAL1 NCF2 ATP10A LRIG3 VAT1L SERPINI1 TYRP1 SYNPO2L STEAP2 TMEM200A ANGPTL4 ATP13A2 PLCB4 MYO1D DNAJC6 SLC22A15 NFIA PCOLCE SLC39A8 SMOC1 PRR5L PDGFRA NMNAT2 NR2F1 PTPRB PBX1 SPATA22 OR5B21 GOLM1 EXTL1 PIM1 GPC6 H4C8 SLC7A14 APLP1 LCE2C TG SLFN11 SOCS1

Column: acel0013-0946-sd7.xls-SEN_UP-not_reverted-Unnamed_1
Caption: Why were few genes (Table **S3**)  Table S3. List of senescence-regulated genes that are not reverted upon hTERT expression
Genes (49): GDAP1 DIRAS3 MXRA5 TFAP2A APCDD1L MAOB TBX4 KRT7 SRGN ADGRL2 ARSI SYTL2 LAMA1 ACTC1 DOK5 LRRTM2 GSTM5 CDKN2A SHISA3 USP44 PRDM6 ADGRF5 FLT1 LSAMP COL14A1 IRAK3 ZNF737 POSTN SPTLC3 NLRP10 CD55 SLC9A9 PDE3B CYRIA NEFH UNC5C B4GALT6 GUCY1B1 GAREM1 STEAP2 CRISPLD1 ARHGAP29 FGF7 KCNE4 ROR2 SLC7A14 LXN TUBB4B CCDC3

Column: acel0013-0946-sd5.xls-2-fold-Unnamed_1
Caption: each time point increased (Fig. 1A), with 1603 genes regulated in senescent cells (Table **S1**)  Table S1. List of all senescence-regulated genes
Genes (1172): MCUB TFAP2A SRPX2 ICAM1 MELK CCDC3 DEPDC1B ABCD1 RRM2 KIF23 PLOD2 KIF18A ZNF518A HAGH PKDCC KRTAP2-4 OXTR RACGAP1 PCLAF ST6GALNAC3 KCNE4 PCSK5 PLXDC2 ARHGAP32 SLC43A2 FUCA1 MIS12 CDKN2A LRRC49 LDAF1 ZNF730 CACHD1 CDCA7L EVI2B H2AC18 HMGB1 PRR11 KRT18 OBI1 CELF2 C4orf36 WDR17 ANLN HLA-E CAD KIF4A CEP55 DDIAS FOXRED2 MATN3 WDHD1 TRIM22 CENPK CCDC34 ADGRL2 ADAMTS12 MEX3B EXO1 BRIP1 CXCL10 TRPM4 RAB6B BMPER MPC2 C5orf46 CDCA5 WDR35 RNF152 STEAP2 CDKN1B DORIP1 CAVIN4 CCDC77 TGFBR2 NHEJ1 TM6SF2 PHF19 C4orf46 PRICKLE1 MIS18BP1 GINS1 CCDC81 LXN C1R MAB21L2 AUTS2 POLD1 NEDD1 H3C4 DYSF DTL HOXA2 NUAK1 HROB PRIM1 TEAD2 ZNF90 HAUS8 SNRPA GRPR CTNNAL1 SLC30A4 MAGI3 IGFBP3 TLE1 GDAP1 GAS6 FRZB CENPH ALG10 ZNF367 SNRPE KIF2C GPC6 CDC7 GPR155 OAS3 PAMR1 UTP20 KRT8 ENPP2 MYBL2 ASPM H2AC4 AADAT MAMDC2 NFIA PGM2L1 H4C12 TCF19 ULBP1 CDT1 B4GALT6 SUV39H2 OGFRL1 GMNN ZNF660 SELENBP1 NSD2 SERPINB7 TUBGCP4 ACTBL2 CMKLR2 TOPBP1 SLC6A6 CEP83 CHAC2 SHCBP1 PPP1R3C A2M JCAD BLM PTPRB AGPAT5 WIPI1 MDC1 CHIC2 KIF14 GPHN H3C7 BCL3 PLEKHA1 ITGB5 SQOR LCE2A CLCN5 CXADR LSM2 ZWILCH HASPIN FST COQ3 MDM4 SMC1A H2AC17 TEX30 ANKRD1 CEP15 OTUD7A C7 CLSTN2 PPARG PLPP3 CDC6 CACYBP SGO1 H2BC12 AS3MT CLDN1 RIN2 H2AC16 CDC45 PBK DOK5 ABCC9 F3 GEN1 FGF11 RGS5 SMC2 HMMR NEFH DNMT1 L1CAM CENPA MPHOSPH9 FAP GASK1B GSAP CHRM2 ARHGEF28 SERPINE2 ARSI PKN3 XRCC2 ZPLD1 H2BC14 CYP1B1 MAP3K7CL FLT1 CDC20 ARHGAP42 FIBIN APOBEC3B TRIML2 PCNA SUV39H1 FANCA RBM24 CHRDL2 MND1 ZNF711 MFAP5 H2AC12 NUP35 B3GNT5 TRAIP CD302 ADGRA3 TAF13 PCDHB10 MNS1 SLC7A14 HSPB8 H2BC15 RORA TNFRSF10D SEMA3A FBL CHST11 SCUBE3 POSTN WDR12 PFAS KCTD16 FAM111A LHFPL2 DDX11 TNFSF4 RTTN CWF19L1 EXOSC2 NTF3 NOTCH3 PRSS12 TIMELESS TOX HNRNPA1 IQGAP3 FOXE1 NOX4 SKA3 SGMS2 CLN6 MECOM NIBAN1 SEMA6A GINS2 CCDC68 KIF24 MAP2K6 H4C1 SYT16 H4C13 NR2F1 DHFR CASP2 H2BC3 H1-5 TRIP13 CKAP2 YPEL5 SINHCAF FANCG THAP10 GATA2 SKA1 HDAC9 ZYG11A MCM10 NUP54 FAR2 SGO2 LRR1 CA12 CENPM RFC5 HOXA7 SAMD9L ZNF100 MKI67 IL32 PRIMPOL KCNQ5 SIX1 KIF22 ESPL1 BNC1 FAIM2 POC5 DEK ANP32E CERCAM SOCS3 PDCD1LG2 TSPAN13 SERTAD4 SPC25 HSPA12A SLC43A3 RCC1 ILF3 TOP2A CENPL ERCC6L CENPI MRTO4 DNAJC6 DSCC1 PSG1 IDUA TNFSF10 STMN1 MCTP2 CENPW TIPE1 SSRP1 POLA1 PZP BTG2 H3C10 FAM162B HNRNPR H4C2 SLC35F5 ELOVL2 NQO1 KCTD14 TMEM200A FAM3C NRG1 RELN H4C4 TBX4 PAPPA DTYMK PCDHB8 MCM6 NASP RAD51AP1 CEP152 KRT19 MACROH2A2 PTBP2 PELI2 SCLT1 C18orf54 CD55 FIRRM ZGRF1 SLC7A11 HELLS PDCD4 MGP ANAPC1 SHMT1 KIF18B CPQ MCMBP NUP155 DRP2 TNFSF18 TMEM217 RUVBL1 PTGER2 CHAF1B ARRDC4 ECT2 CENPU HACD4 CRISPLD1 PKP2 POLQ GCNT4 GALNT5 E2F8 MYCT1 NUF2 NCOA7 NR2C2AP RAD21 SLCO2A1 WNT5A HOXA6 FBXL2 CCNF CDKN1A ACTC1 NEK2 QNG1 ENC1 C3 CMSS1 CXCL12 QPCT TMSB15A WFDC1 ROR1 GRAMD2B CPE SLC5A6 BTN3A1 SCARA3 PKMYT1 SHISA3 CDH10 STPG4 TUBB4B ARHGAP11B SLC22A4 ALDH1A3 FANCB GINS4 CENPO ZNF726 PRR5L EHF KIF11 H3C1 SERPINA9 MAP6 BARD1 RAD51 ANKRD18B KCNJ2 NAV2 DUSP6 EEPD1 CDC25A LMCD1 AFG2A CDC25C LSM5 CYP2U1 AHNAK2 UPF3B UBE2C SRSF7 DSG2 G2E3 DPF3 DOCK10 CKS1B ATP6V0A4 NSMCE4A PTCHD4 BRIX1 SYNGR2 SACK1D NNAT CSGALNACT2 GPD2 LAMC2 TGM2 POLE RANBP1 SRGN DAW1 LTV1 LBR CEP162 CPSF6 KIF4B H2BC21 SPATA6 PCDHB9 TSHZ1 ADGRF5 BTN3A2 DACT1 RAD54L RPL39L THOC1 SLC20A2 LIN7A SGIP1 APLP1 TFAM PAXIP1 FANCE CTCF SLC9A7 BMAL2 TP53INP1 C3orf52 PAXBP1 GSTO1 FRY RMI1 SCD5 BUB1B ANXA8L1 IGIP EML5 ELMOD1 RDH10 MICA ATAD5 RCL1 GJA5 FEN1 NLRP10 SLC25A40 FANCL SLFN13 NDC80 KIF15 TMEFF2 B3GALNT1 DONSON NRBP2 LIG3 PSG3 RIF1 KCNJ8 DZIP3 MAD2L1 PRIM2 LPAR6 CDC25B SFXN2 KRT34 PRMT3 ABHD3 CENPE PUM3 PHGDH LMNB2 ATP6V0A1 TIMP3 NEDD4L ARHGAP11A PAM TMTC4 BAIAP2L1 PHF14 CYB5D2 PCDH18 KRTAP2-1 FMN1 UACA RGS4 KIF20A ORC1 H2BC17 DMD SP4 PRKAR2B SLC39A8 CCNA2 TTI1 ODC1 NOL11 MSH2 P4HA2 EXTL1 SMC3 TUFT1 PTX3 SLC46A3 HOXA3 SSX2IP GUCY1B1 H2AC20 DBF4 ZWINT UNC5C NUP107 ZNF724 KLHL24 KRTAP1-1 RUNX1T1 N4BP2 TMT1A CCNB1 TDP1 RTKN2 TPX2 SOX11 ITGA11 KCNC1 PLCB4 GPX3 LRRTM2 HAUS6 SERPINA3 NCAPG2 SLFN11 OR5P3 ARHGEF26 PSG7 KRTAP4-12 RAPH1 SVEP1 NMNAT2 OPHN1 HNMT NRP1 UBR7 RBMX NMI CDKN2C KCTD4 POLR1B SLIT2 MYORG ZNF681 ANP32B EFCAB7 H2BC13 HOXA5 DNASE1L1 POLA2 CKS2 CDKN2B TMPO ADAM19 ATP10A PRPF19 SLC7A2 WNT16 CSGALNACT1 H1-1 NRM DNAJB4 CPNE2 MAN2A1 TRPC5 KCTD20 LCE2B SMOC1 CORO1A PRC1 NOLC1 H1-4 NUP188 GALNT10 MTHFD1 TYRP1 TSPAN18 OR1J4 H2AX HAUS1 ULBP2 PCDHB2 HMGB3 MCM3 FABP5 KITLG WEE1 LMNB1 CDKN3 PINK1 TOE1 USP37 HGF KIT EZH2 OR5P2 NNMT FBLN1 EFHD1 CHEK1 APCDD1L TNFRSF19 NFE2L3 ALG10B KRTAP1-5 SYTL2 PARP2 GINS3 ZFP36L2 ZNF670 CCDC18 SERPINI1 KDM4D KRTAP4-11 NDC1 CGAS KIAA0825 TUBGCP3 SLC1A1 PTCH2 PTTG1 MYO1D GTSE1 HMGB2 HMGN2 PPAT H2AC8 HNRNPM MTERF3 PIM1 VAT1L RGS9 PSRC1 STIL SUPT16H H4C11 GAREM1 CCND2 MAP1LC3A LONRF1 GPSM2 KNSTRN PSG4 SLC22A15 SEPHS1 TBC1D31 TCF12 FMOD DSN1 CFH ARRB2 DARS2 NCAPG C5orf34 BRCA1 MTBP GEMIN5 POP1 ORAI3 RIBC2 TTK SLC9A9 EPHX4 HHIP MXRA5 NTM AIG1 RRM1 CALCOCO1 IFI6 USP44 SRD5A3 ADAM12 CTSD MMS22L PTN MASTL MCM8 CENPQ CEP57 DNAJC9 SLC16A4 UHRF1 ZNF300 TIFA SYTL5 IGDCC4 TAF9B BRCA2 MXD1 LDB2 PLAT GNG2 DHRS1 SCML2 QTRT2 FAM161A DDX39A ADHFE1 RUMY4 RECK E2F1 CPAP ITGB3BP H3C15 H3C13 TROAP TAF1A PBX1 FANCC ANKRD28 BCL2L11 FOXRED1 EME1 NIPAL2 CHPF CHAF1A CENPF PLPPR4 RHOJ NBEAL1 USP28 KRT7 CLN8 SETMAR GAS2L3 SENP1 TREM1 PSMC3IP CENPP STEAP1 DIAPH3 GABARAPL1 CYSTM1 ATOSA C5 ORC6 FAM111B CEP128 LPXN CYB5R1 TK1 HEG1 SPC24 ATP13A2 JUP SPTLC3 H4C8 MRE11 EDIL3 ZMAT3 COL14A1 MMD HAPLN1 GLI3 SYNPO2L DYNLT3 CCNB2 TRPV2 PLK1 H3C8 GCNT2 SERINC2 EDN1 DNAJB9 EXOSC8 POT1 FOXM1 MAOB ETHE1 MBOAT1 DMC1 MBNL3 NPTX1 ATP23 HHAT CDCA7 YPEL2 GCNT1 NEDD9 RFPL4A TMEM97 H4C9 SPATA22 ETNK2 CYP2S1 SAAL1 SGF29 PTCH1 GSTM5 LRRCC1 SMCHD1 INCENP CTSO CHRNA1 ARHGAP19 KNTC1 PDE3B GPR137C PCDHB16 OLFML3 SYNE2 PCDHB14 ATAD2 KIF20B RFC2 SMAD1 MCM5 PRDM6 MRGPRX4 NEIL3 CEP97 GEM PCDHB13 NUSAP1 BCL2L14 NCF2 TACC3 CENPN IRAK3 PCOLCE POC1A POLD3 NETO2 ZW10 KCNK6 SOCS2 CCP110 CDKAL1 WDR76 RBM14 SLF1 KIFC1 INTS7 SH3RF2 FKBP5 ROR2 H4C3 PLK4 URB2 DEPDC1 FANCD2 NUP37 PIP4K2C SMC4 ARHGAP29 PRKDC COL11A1 PARPBP TIPIN PIMREG H4C6 AMOT TIAM1 CYRIA SLC44A3 PARP1 SPIN4 ANGPTL4 SLC17A5 GALM PDGFD H2BC9 MTFR2 RNF138 LIN9 SOCS1 SPAG5 KNL1 ADGRG1 CCNE2 IL6 PDE11A ASF1B COBLL1 AURKA HJURP THOC6 BIRC5 SMAD6 PAQR5 PTGS2 CFLAR CEP70 P2RX5 DOCK9 MSH5 ZFHX4 CD9 FANCI CEP85 NEMP1 EDA2R KRTAP4-8 NAALADL2 MIS18A COL4A1 DBF4B GOLM1 GREM2 CPPED1 NCAPD2 PATZ1 CFAP44 DCLRE1B INHBA DKK2 PSG2 ERI2 NCAPD3 DEPDC4 CHRNA5 HAUS4 ZNF737 NUP160 COPZ2 ZRANB3 H3C2 NDFIP2 LAMA1 AUNIP RUNX2 MID1 PLK3 BUD13 TGFB2 ZNF107 CAMK4 DSP CNTRL H2AC14 TG LIFR SIMC1 TMSB15B PLA2R1 RALGPS2 RFC3 SHROOM3 SV2A PGPEP1 CASS4 CDCA2 BUB1 NFKBIZ HNRNPF LOXL4 TPD52L1 ITGBL1 MCM2 LPCAT2 TICRR H2AC21 IGFBP7 FGF7 PER3 PDGFRA FIGN CENPV SLC33A2 QPCTL SPOCK1 NEGR1 SIPA1L2 CDK4 KCNH1 TNFAIP6 RIOK3 KIAA0586 H3C3 CAP2 DNA2 LIPH LRIG3 LSAMP CFAP20DC TMEM154 RBL1 RHNO1 H2AZ1 EBI3 GABRB1 TENM1 H3C12 CIT RRM2B RAD54B AURKB CCPG1 TIGAR CLSPN PSG5 CDCA8 CEP295 RNFT2 EYA4 PDE7A CLDN11 RFWD3 CDCA3 NCAPH MRPS27 BPGM PSIP1 H2AC13 POLE2 UBE2T USP1 PRPS2 SAT1 FBXO5 ERCC6 H2AC15 RNASEH2A ESCO2 ZNF492 MCM4 CEP135 PRR3 DNAI3 MCM7 NAA16 H1-3 PLGLB2 FIGNL1 SARAF SNRPF TTF2 DIRAS3 LRRFIP1 PRTFDC1 SGCD ALMS1 TPCN1 USP13 ARID2 PIK3IP1 LIMCH1 USP53 DLGAP5 SPATA18 ANGPT1 TYMS VRK1 KLHL23 CCDC15 SASS6 F11R PLPP4 EGR2 DUT TNFAIP1 PDE7B RBBP8 ZNF22 OR5B21 OSGEPL1 UBE2S HYLS1 KCNK2 OIP5 CIP2A CKAP2L NTAQ1 BORA PRRX1 TRIM59 RAB38 LCE2C H3C11 RPL22L1 LRRC17 H1-2 C2CD5 QSER1 RNF144B RFC4 PEG10 ZBTB2
